Paper: PMC9380329
Gene lists read by software from the paper's tables and supplementary files (Rummagene). Names were converted to human gene symbols, whatever the organism studied; row order is not kept.

Column: 13041_2022_Article_958.nxml--Cullin_scaffold
Caption: range of combinations giving rise to a multitude of functionally distinct CRLs [69]. Table **2**  Gives an overview of the multi-subunit structure of CRLs and their modularityCUL1CUL2CUL3CUL4ACUL4BCUL5CUL7CUL9 (PARC)
Genes (7): CUL4B, CUL4A, CUL1, CUL3, CUL5, CUL7, CUL2
